Paper: PMC12698246 (part 3 of 3)
Source: Rummagene, which extracts columns of genes from supplementary tables. Genes are given as human symbols even where the study used another organism, and not in the table's order.

Column: alm-46-1-94-supple1.xlsx-Table_S1-Unnamed_12
Genes (702): ABCA3, ABCA4, ABCB6, ABCC6, ABHD12, ACBD5, ACO2, ACTB, ACTG1, ADAM9, ADAMTS10, ADAMTS17, ADAMTS18, ADAMTSL4, ADGRA3, ADGRV1, ADIPOR1, AFG3L2, AGBL1, AGBL5, AGK, AGPS, AHI1, AHR, AIPL1, AIRE, AKR1E2, ALDH18A1, ALDH1A3, ALG3, ALMS1, ALX1, ALX3, AMN, AP3B1, AP3B2, AP3D1, AP4B1, APOA1, ARHGEF18, ARL13B, ARL2BP, ARL3, ARL6, ARMS2, ARSG, ASB10, ASRGL1, ATAD3A, ATF6, ATOH7, ATP13A2, ATXN7, AUH, B3GALNT2, B3GLCT, B4GAT1, BBIP1, BBS1, BBS10, BBS12, BBS2, BBS4, BBS5, BBS7, BBS9, BCOR, BEST1, BFSP1, BFSP2, BLOC1S3, BLOC1S6, BLTP1, BMP4, BMP7, BMPR1A, BUB1B, C12orf57, C19orf12, C1QTNF5, C2, C3, CA4, CABP4, CACNA1A, CACNA1F, CACNA2D4, CAPN15, CAPN5, CASK, CBS, CC2D2A, CCDC28B, CCT2, CCZ1B, CDH23, CDH3, CDHR1, CDKN2A, CEP164, CEP19, CEP250, CEP290, CEP41, CEP78, CERKL, CFAP410, CFAP418, CFB, CFH, CHD7, CHM, CHMP4B, CHRDL1, CHST6, CIB2, CISD2, CLCC1, CLDN19, CLN3, CLN5, CLN6, CLN8, CLRN1, CNGA1, CNGA3, CNGB1, CNGB3, CNNM4, COL11A1, COL11A2, COL17A1, COL18A1, COL25A1, COL2A1, COL4A1, COL8A2, COL9A1, COL9A2, COX7B, CPAMD8, CPLANE1, CRB1, CRIM1, CROCC, CRPPA, CRX, CRYAA, CRYAB, CRYBA1, CRYBA4, CRYBB1, CRYBB2, CRYBB3, CRYGA, CRYGB, CRYGC, CRYGD, CRYGS, CSPP1, CTDP1, CTNNA1, CTNNB1, CTSD, CUBN, CWC27, CYP1B1, CYP27A1, CYP2R1, CYP4V2, CYP51A1, DAG1, DCN, DDB1, DDB2, DGUOK, DHCR7, DHDDS, DHX38, DMD, DNAJC19, DNAJC30, DNM1L, DNMBP, DOCK6, DPYD, DRAM2, DTHD1, DTNBP1, DYNC2H1, DYRK1A, EED, EFEMP1, EFTUD2, EIF2B2, ELOVL1, ELOVL4, ELP4, EMC1, EPG5, EPHA2, ERCC1, ERCC2, ERCC3, ERCC4, ERCC5, ERCC6, ERCC8, ESCO2, ESPN, EXOSC2, EYA1, EYS, FADD, FAM111A, FAM161A, FANCA, FANCD2, FANCE, FANCI, FANCL, FAT1, FBLN5, FBN1, FDXR, FKRP, FKTN, FLNB, FLVCR1, FNBP4, FOXC1, FOXD3, FOXE3, FOXI2, FOXL2, FRAS1, FREM1, FREM2, FRMD7, FSCN2, FTL, FUT5, FXN, FYCO1, FZD4, FZD5, GALK1, GALM, GALT, GARIN4, GCNT2, GDF3, GDF6, GEMIN4, GFER, GJA1, GJA3, GJA8, GJC3, GJE1, GLI2, GLS, GMPPB, GNAI3, GNAT1, GNAT2, GNB3, GNPAT, GNPTAB, GNPTG, GP1BA, GPR143, GPR179, GRHL2, GRIP1, GRK1, GRM6, GRN, GSN, GTF2H5, GUCA1A, GUCA1B, GUCY2D, HARS1, HCCS, HDAC6, HGSNAT, HK1, HMCN1, HMGB3, HMX1, HPS1, HPS3, HPS4, HPS5, HPS6, HSF4, HTRA1, HTRA2, HYCC1, IDH3A, IDH3B, IFT140, IFT172, IFT27, IFT38, IFT74, IFT81, IGBP1, IKBKG, IMPDH1, IMPG1, IMPG2, INPP5E, INPP5K, INVS, IPO13, IQCB1, IRX5, ITIH2, ITM2B, ITPA, ITPR1, JAG1, JAM3, KAT6B, KCNJ13, KCNV2, KCTD7, KDM6A, KERA, KIAA0586, KIAA1549, KIF11, KIF21A, KIF7, KIZ, KLHL7, KMT2D, KRT12, KRT3, LAMA1, LAMB2, LARGE1, LCA5, LCAT, LCT, LIM2, LMX1B, LONP1, LRAT, LRIT3, LRMDA, LRP2, LRP5, LSS, LTBP2, LTBP3, LYST, LZTFL1, MAB21L2, MAF, MAK, MAN2A1, MAN2B1, MANBA, MAPKAPK3, MAPRE2, MCAT, MECR, MED25, MERTK, MFF, MFN2, MFRP, MFSD6L, MFSD8, MIP, MIPEP, MITF, MKKS, MKS1, MLPH, MMP1, MPLKIP, MSMO1, MTPAP, MTRFR, MVK, MYH9, MYO5A, MYO7A, MYOC, MYRF, NAA10, NAALADL1, NBAS, NDP, NDUFB11, NDUFS1, NDUFS2, NDUFS3, NECTIN3, NEFH, NEK2, NEUROD1, NF2, NHS, NMNAT1, NOTCH2, NPHP1, NPHP3, NPHP4, NR2E3, NR2F1, NRL, NTF4, NUMB, NUP188, NYX, OAT, OCA2, OCRL, OFD1, OLFM2, OPA1, OPA3, OPN1LW, OPN1MW, OPN1SW, OPTN, OR2M7, OTX2, OVOL2, P3H2, PANK2, PAX2, PAX3, PAX6, PCARE, PCDH15, PCYT1A, PDAP1, PDE6A, PDE6B, PDE6C, PDE6D, PDE6G, PDE6H, PDZD7, PEX1, PEX10, PEX11B, PEX12, PEX13, PEX14, PEX16, PEX19, PEX2, PEX26, PEX3, PEX5, PEX5L, PEX6, PEX7, PGK1, PHOX2A, PHYH, PIGL, PIK3C2A, PIK3R1, PIKFYVE, PISD, PITPNM3, PITX2, PITX3, PLA2G5, PLD4, PLK4, PNPLA6, POC1B, POC5, PODNL1, POLG, POLH, POLR1C, POLR1D, POMGNT1, POMGNT2, POMK, POMT1, POMT2, POMZP3, PORCN, PPT1, PQBP1, PRCD, PRDM13, PRDM5, PROM1, PRPF3, PRPF31, PRPF4, PRPF6, PRPF8, PRPH2, PRPS1, PRR12, PRSS56, PRTFDC1, PRX, PTCH1, PUF60, PXDN, RAB18, RAB27A, RAB28, RAB3GAP1, RAB3GAP2, RARA, RARB, RAX, RAX2, RB1, RBP3, RBP4, RCBTB1, RD3, RDH11, RDH12, RDH5, RECQL4, REEP6, RERE, RGR, RGS9, RGS9BP, RHO, RIC1, RIGI, RIMS1, RIPK4, RLBP1, RNLS, ROM1, RP1, RP1L1, RP2, RP9, RPE65, RPGR, RPGRIP1, RPGRIP1L, RS1, RTN4IP1, RXYLT1, SACS, SAG, SALL1, SALL2, SALL4, SAMD11, SBF2, SC5D, SCAPER, SCLT1, SDCCAG8, SDHA, SEC23A, SEMA3E, SEMA4A, SETX, SH3PXD2B, SHH, SIL1, SIPA1L3, SIX3, SIX5, SIX6, SLC16A12, SLC24A1, SLC24A5, SLC25A24, SLC25A46, SLC2A1, SLC33A1, SLC37A3, SLC38A8, SLC45A2, SLC4A11, SLC4A4, SLC52A2, SLC7A14, SMAD4, SMCHD1, SMG9, SMO, SMOC1, SNRNP200, SNX3, SOX2, SPATA13, SPATA7, SPG7, SPINT2, SPP2, SRD5A3, SREBF2, SSBP1, STRA6, STS, TACSTD2, TAF1A, TAPT1, TBC1D20, TBC1D32, TBX22, TCOF1, TCTN1, TCTN2, TCTN3, TDRD7, TEAD1, TENM3, TEX28, TFAP2A, TGFBI, TIMM8A, TIMP3, TINF2, TKFC, TLCD3B, TMEM114, TMEM126A, TMEM138, TMEM216, TMEM231, TMEM237, TMEM67, TMEM70, TMEM98, TMX3, TOPORS, TP53BP2, TPP1, TREX1, TRIM32, TRIM44, TRNT1, TRPM1, TSFM, TSPAN12, TTC21B, TTC8, TTLL5, TTPA, TUB, TUBB, TUBB2B, TUBB3, TUBGCP4, TUBGCP6, TULP1, TYR, TYRP1, UBAP1L, UBIAD1, UCHL1, UNC119, USH1C, USH1G, USH2A, VAX1, VCAN, VIM, VPS13B, VPS35L, VSX1, VSX2, WASF3, WDPCP, WDR19, WDR36, WDR37, WFS1, WHRN, WNT3, WRN, WT1, XPA, XPC, XYLT2, YAP1, YME1L1, ZEB1, ZEB2, ZIC2, ZNF408, ZNF423, ZNF469, ZNF513, ZNHIT3

Column: alm-46-1-94-supple1.xlsx-Table_S1-Unnamed_14
Genes (393): ABCG2, ACE, ACTA2, ACTG2, ACTN4, ADAMTS13, ADAMTS9, ADCY10, AGK, AGT, AGTR1, AGXT, AHI1, ALG1, ALG8, ALG9, ALMS1, AMN, ANKFY1, ANKS6, ANLN, ANOS1, AP2S1, APOA1, APOA2, APOC2, APOC3, APOE, APOL1, APRT, AQP2, ARHGAP24, ARHGDIA, ARL13B, ARL6, ARMC9, ATP1A1, ATP6V0A4, ATP6V1B1, AVPR2, B2M, B9D1, B9D2, BBIP1, BBS1, BBS10, BBS12, BBS2, BBS4, BBS5, BBS7, BBS9, BICC1, BMP4, BMP7, BMPR2, BNC2, BSND, C3, CA2, CACNA1H, CASR, CAV1, CBLIF, CC2D2A, CCDC28B, CCNQ, CD151, CD2AP, CD46, CDK20, CENPF, CEP104, CEP164, CEP290, CEP41, CEP55, CEP83, CFAP418, CFB, CFH, CFHR1, CFHR2, CFHR3, CFHR4, CFHR5, CFI, CHD1L, CHD7, CHRM3, CHRNA3, CILK1, CLCN5, CLCNKA, CLCNKB, CLDN10, CLDN16, CLDN19, COL4A1, COL4A3, COL4A4, COL4A5, COL4A6, COQ2, COQ6, COQ7, COQ8B, COQ9, COX10, CPLANE1, CPS1, CRB2, CSPP1, CST3, CTNS, CTU2, CUBN, CUL3, CYP11B1, CYP11B2, CYP17A1, CYP21A2, CYP24A1, DACT1, DCDC2, DDX59, DGKE, DHCR7, DHFR, DLC1, DLG3, DNAJB11, DSTYK, DYNC2H1, DYNC2I1, DZIP1L, E2F3, EGF, EHHADH, EMP2, EXOC3L2, EXOC8, EYA1, FAH, FAM20A, FAN1, FAT1, FGA, FGF20, FGF23, FN1, FOXC1, FOXC2, FOXD2, FOXI1, FRAS1, FREM1, FREM2, FXYD2, GANAB, GAPVD1, GATA3, GATM, GDNF, GLA, GLI3, GLIS2, GNA11, GNAS, GPC3, GREB1L, GREM1, GRHPR, GRIP1, GSN, HAAO, HCN3, HNF1B, HNF4A, HOGA1, HOXA13, HPRT1, HPSE2, HSD11B2, HYLS1, IFT122, IFT140, IFT172, IFT27, IFT43, IFT54, IFT74, INF2, INPP5E, INVS, IQCB1, ISL1, ITGA3, ITGA8, ITGB4, ITSN1, ITSN2, JAG1, KANK1, KANK2, KANK4, KATNIP, KCNA1, KCNJ1, KCNJ10, KCNJ5, KCNK3, KDM6A, KIAA0586, KIAA0753, KIF14, KIF7, KIT, KLHL3, KMT2D, KYNU, LAGE3, LAMA5, LAMB2, LCAT, LIFR, LMNA, LMX1B, LRIG2, LRP4, LYZ, LZTFL1, MAFB, MAGED2, MAGI2, MAPKBP1, MED28, MEFV, MKKS, MKS1, MMACHC, MTR, MTRR, MUC1, MYH11, MYH9, MYO1E, MYOCD, NADSYN1, NEIL1, NEK1, NEK8, NEU1, NHERF1, NIPBL, NLRP3, NOTCH2, NPHP1, NPHP3, NPHP4, NPHS1, NPHS2, NR3C1, NR3C2, NUP107, NUP133, NUP160, NUP205, NUP85, NUP93, OCRL, OFD1, OSGEP, PAX2, PBX1, PDE6D, PDSS2, PHEX, PIBF1, PKD1, PKD2, PKHD1, PLCE1, PMM2, PNMT, PODXL, PRKCSH, PTGIS, PTPRO, REN, RET, ROBO2, ROR2, RPGRIP1L, RRM2B, SALL1, SALL4, SARS2, SCARB2, SCLT1, SCNN1A, SCNN1B, SCNN1G, SDCCAG8, SEC61A1, SEC63, SGPL1, SHH, SIX1, SIX5, SLC12A1, SLC12A3, SLC19A2, SLC19A3, SLC22A12, SLC26A1, SLC2A2, SLC2A9, SLC34A1, SLC34A3, SLC36A2, SLC3A1, SLC41A1, SLC4A1, SLC4A4, SLC5A2, SLC6A19, SLC6A20, SLC7A9, SLC9A3, SLIT2, SMAD9, SMARCA4, SMARCAL1, SOX17, SPRY1, STRA6, STRADA, SYNPO, TBC1D1, TBC1D8B, TBX18, TCTN1, TCTN2, TCTN3, TFAP2A, THBD, TMEM107, TMEM138, TMEM216, TMEM231, TMEM237, TMEM67, TNS2, TNXB, TP53RK, TPRKB, TRAP1, TRIM32, TRPC6, TRPM6, TSC1, TSC2, TSHZ3, TTC21B, TTC8, TTR, TXNDC15, UMOD, UPK2, UPK3A, VDR, VHL, VIPAS39, VPS33B, VTN, WDPCP, WDR19, WDR35, WDR72, WDR73, WNK1, WNK4, WNT5A, WT1, XDH, XPNPEP3, XPO5, XPR1, ZIC3, ZMPSTE24, ZNF365, ZNF423

Column: alm-46-1-94-supple1.xlsx-Table_S1-Unnamed_15
Genes (110): ABCA3, ACTA2, ACVRL1, ADAMTS2, ALDH18A1, AP3B1, ASAH1, ASCL1, ATM, ATP6V0A2, ATP7A, ATR, BDNF, BLOC1S3, BLOC1S6, BMPR2, BTNL2, CASR, CCDC39, CCDC40, CFTR, CHST14, COL3A1, COL5A1, CSF2RA, CSF2RB, DKC1, DNAAF1, DNAAF2, DNAH11, DNAH5, DNAI1, DNAI2, DNAL1, DOCK8, DTNBP1, EDN3, EFEMP2, ELMOD2, ELN, ENG, EPHB4, FAM111B, FARSB, FBLN5, FBN1, FLCN, FOXE3, FOXF1, GBA1, GDF2, GDNF, HLA-DRB1, HPS1, HPS3, HPS4, HPS5, HPS6, HRAS, ITGA3, KRIT1, LOX, LTBP4, MFAP5, MRE11, MTHFR, MUC5B, MYH11, MYLK, NF1, NKX2-1, NME8, PARN, PHOX2B, PIK3CA, PRKG1, PYCR1, RASA1, RET, RSPH4A, RSPH9, RTEL1, SCNN1A, SCNN1B, SCNN1G, SERPINA1, SFTPA1, SFTPA2, SFTPB, SFTPC, SFTPD, SLC25A24, SLC34A2, SLC7A7, SMAD2, SMAD3, SMAD4, SMAD9, SMPD1, SOX18, STAT3, TEK, TERT, TGFB2, TGFB3, TGFBR1, TGFBR2, TINF2, TSC1, TSC2

Column: alm-46-1-94-supple1.xlsx-Table_S1-Unnamed_16
Genes (94): ABL1, ACTA2, ACVR1, ADAMTS2, AEBP1, ALDH18A1, APOA1, APOA2, APOC2, APOC3, APP, ATP6V0A2, ATP6V1A, ATP7A, B2M, B3GALT6, B4GALT7, BGN, C1R, C1S, CBS, CHST14, COL12A1, COL1A1, COL1A2, COL3A1, COL5A1, COL5A2, COL6A1, COL6A2, COL6A3, COX7B, CST3, DCC, DSE, EFEMP2, ELANE, ELN, FBLN5, FBN1, FBN2, FGA, FKBP14, FLCN, FLNA, GORAB, GSN, HTR1A, IL1RN, IL31RA, IL36RN, LOX, LPIN2, LTBP4, LYZ, MEFV, MVK, MYH11, MYLK, NLRC4, NLRP12, NLRP3, NOD2, NOTCH1, OSMR, OTULIN, PIEZO2, PLOD1, PLOD3, PRDM5, PSMB8, PSTPIP1, PYCR1, RIN2, RNASEH2B, RNASEH2C, ROBO3, SAMHD1, SKI, SLC2A10, SLC39A13, SMAD2, SMAD3, TGFB2, TGFB3, TGFBR1, TGFBR2, TNFAIP3, TNFRSF1A, TNXB, TPSAB1, TREX1, TRNT1, ZNF469

Column: alm-46-1-94-supple1.xlsx-Table_S1-Unnamed_17
Genes (654): ABCC9, ABL1, ACAN, ACP4, ACP5, ACVR1, ACVR2B, ADAMTS10, ADAMTS17, ADAMTSL2, ADAMTSL4, ADGRV1, ADI1, AFF3, AGA, AGPS, AHDC1, AHI1, AIPL1, AKT1, ALG12, ALG3, ALG9, ALPL, ALX1, ALX3, ALX4, AMBN, AMELX, AMER1, AMTN, ANKH, ANKRD11, ANO5, ANTXR2, ARHGAP31, ARID1A, ARID1B, ARL13B, ARL6, ARSB, ARSL, ASXL1, ASXL2, ATP6V0A2, ATP7A, ATR, ATXN10, AXIN2, B3GALT6, B3GAT3, B3GLCT, B4GALT7, B9D1, B9D2, BANF1, BBS1, BBS10, BBS12, BBS2, BBS4, BBS5, BBS7, BBS9, BHLHA9, BMP1, BMP2, BMP4, BMPER, BMPR1B, BPNT2, BRAF, C2CD3, CA2, CANT1, CASR, CC2D2A, CCBE1, CCDC28B, CCDC39, CCDC40, CCDC8, CCN6, CCNQ, CD96, CDC45, CDC6, CDH23, CDH3, CDKN1C, CDT1, CEP120, CEP164, CEP290, CEP41, CFAP410, CFTR, CHD7, CHST14, CHST3, CHSY1, CILK1, CKAP2L, CLCN5, CLCN7, CLDN16, CLDN19, CLRN1, CNNM4, COG1, COL10A1, COL11A1, COL11A2, COL12A1, COL17A1, COL1A1, COL1A2, COL2A1, COL5A1, COL9A1, COL9A2, COL9A3, COLEC10, COLEC11, COMP, COPB2, CPLANE1, CRB1, CREB3L1, CREBBP, CRELD1, CRTAP, CRX, CSPP1, CTNND1, CTSA, CTSC, CTSK, CUL7, CYP26B1, CYP27B1, CYP2R1, DACT1, DCC, DDR2, DDX59, DHCR24, DHCR7, DHODH, DHRS3, DIS3L2, DLL3, DLL4, DLX3, DLX5, DLX6, DMP1, DNAAF1, DNAAF2, DNAAF3, DNAH11, DNAH5, DNAI1, DNAI2, DNAL1, DNMT3A, DOCK6, DOLPP1, DPAGT1, DPM1, DPM2, DPM3, DSPP, DVL1, DVL3, DYM, DYNC2H1, DYNC2I1, DYNC2I2, DYNC2LI1, DYNLT2B, EBP, EDNRB, EED, EFNA4, EFNB1, EFTUD2, EIF2AK3, ENAM, ENPP1, EOGT, EP300, ERF, ESCO2, ESR1, ETF1, EVC, EVC2, EXT1, EXT2, EXTL3, EZH2, FAM111A, FAM20A, FAM20C, FBLIM1, FBLN1, FBN1, FBN2, FBXW4, FERMT3, FGF10, FGF16, FGF23, FGF3, FGF8, FGF9, FGFR1, FGFR2, FGFR3, FIG4, FKBP10, FLNA, FLNB, FMN1, FN1, FOXC1, FOXE1, FOXH1, FREM1, FUCA1, FUZ, FZD2, GALNS, GALNT3, GDF1, GDF11, GDF3, GDF5, GDF6, GHR, GJA1, GLB1, GLI3, GLIS2, GNAS, GNPAT, GNPNAT1, GNPTAB, GNPTG, GNS, GORAB, GPC3, GPC6, GPR68, GPX4, GREM1, GSC, GUCY2D, GUSB, GZF1, HDAC4, HDAC5, HDAC8, HES7, HGSNAT, HNRNPK, HOXA11, HOXA13, HOXD11, HOXD13, HPGD, HSPG2, HUWE1, HYLS1, IDH1, IDH2, IDS, IDUA, IFIH1, IFITM5, IFT122, IFT140, IFT172, IFT43, IFT52, IFT80, IFT81, IFT88, IGF1R, IHH, IKBKG, IL11RA, IL1RN, IMPDH1, INPPL1, INTU, INVS, IQCB1, IRX5, ITGB4, ITGB6, JAG1, KANSL1, KAT6A, KAT6B, KCNJ1, KCNJ13, KDM6A, KIAA0586, KIAA0753, KIAA1217, KIF22, KIF7, KLK4, KMT2D, KRAS, LAMA3, LAMB3, LAMC2, LBR, LCA5, LEFTY2, LEMD3, LFNG, LIFR, LMBR1, LMNA, LMX1B, LONP1, LOXL3, LPIN2, LRAT, LRP2, LRP4, LRP5, LRP6, LTBP2, LTBP3, MAFB, MAN2B1, MAN2C1, MANBA, MAP3K7, MASP1, MATN3, MCM5, MEGF8, MEOX1, MESD, MESP2, MGP, MKKS, MKS1, MMP13, MMP14, MMP2, MMP20, MMP9, MNX1, MPDU1, MSX2, MTAP, MYCN, MYO7A, NAGLU, NANS, NBAS, NEK1, NEK8, NEU1, NF1, NFIA, NFIX, NIN, NIPBL, NKX2-5, NKX3-2, NLRP3, NME8, NODAL, NOG, NOTCH1, NOTCH2, NPHP1, NPHP3, NPHP4, NPPC, NPR2, NSD1, NSDHL, NUDT6, NXN, OAT, OBSL1, ODAPH, OFD1, ORAI1, ORC1, ORC4, ORC6, OSTM1, P3H1, P4HB, PAM16, PAPSS2, PAX3, PCARE, PCDH15, PCNT, PCSK5, PCYT1A, PDE3A, PDE4D, PEX1, PEX26, PEX5, PEX6, PEX7, PGM3, PHEX, PHF6, PHGDH, PIGT, PIGV, PIK3C2A, PIK3CA, PIK3R1, PIN1, PIR, PISD, PITX1, PKD2, PKHD1, PLEKHM1, PLK4, PLOD1, PLOD2, PLS3, POC1A, POLR1A, POLR1C, POLR1D, POP1, POR, PPIB, PPP1CB, PRKAR1A, PRMT7, PRRX1, PSAT1, PSPH, PTDSS1, PTH1R, PTHLH, PTPN11, PTPN14, PTPRD, PTPRQ, PUF60, PYCR1, RAB23, RAB33B, RAB3GAP2, RAD21, RASGRP2, RBM8A, RBPJ, RD3, RDH12, RECQL4, RELT, RFT1, RIPPLY2, ROGDI, ROR2, RPE65, RPGR, RPGRIP1, RPGRIP1L, RPL13, RSPH4A, RSPH9, RSPRY1, RUNX2, SACK1H, SALL1, SALL4, SBDS, SCARF2, SCLT1, SCN4A, SCNN1A, SCNN1B, SCNN1G, SDCCAG8, SEC24D, SEM1, SEMA3E, SERPINF1, SERPINH1, SETD2, SF3B4, SFRP4, SGSH, SH3BP2, SH3PXD2B, SHH, SHOC2, SHOX, SIX1, SKI, SLC10A7, SLC13A5, SLC17A5, SLC24A4, SLC25A24, SLC26A2, SLC29A3, SLC34A1, SLC34A3, SLC35C1, SLC35D1, SLC39A13, SLC3A2, SLCO2A1, SLCO5A1, SMAD3, SMAD4, SMAD6, SMARCA2, SMARCA4, SMARCAL1, SMARCB1, SMARCD2, SMARCE1, SMC1A, SMC3, SMO, SMOC1, SNRPB, SNX10, SOST, SOX10, SOX11, SOX6, SOX9, SP6, SP7, SPARC, SPATA7, SPECC1L, SPINT2, STAT3, STIM1, SULF1, SUMF1, TALDO1, TAPT1, TBC1D32, TBCE, TBX15, TBX3, TBX4, TBX5, TBX6, TBXAS1, TBXT, TCF12, TCIRG1, TCOF1, TCTN1, TCTN2, TCTN3, TDP2, TENT5A, TERT, TFAP2B, TGDS, TGFB1, TGFB2, TGFBR1, TGFBR2, THPO, TICRR, TLK2, TMCO1, TMEM107, TMEM138, TMEM165, TMEM216, TMEM231, TMEM237, TMEM38B, TMEM67, TNFRSF11A, TNFRSF11B, TNFSF11, TNXB, TOPORS, TP63, TRAPPC2, TREM2, TRIM32, TRIP11, TRMT10A, TRPS1, TRPV4, TRPV6, TSC1, TSC2, TTC21B, TTC8, TUFT1, TULP1, TWIST1, TWIST2, TXNL4A, TYROBP, UFSP2, UMOD, USH1C, USH1G, USH2A, USP9X, VAC14, VANGL1, VANGL2, VDR, VHL, VPS35L, WDPCP, WDR19, WDR35, WDR72, WHRN, WNT1, WNT10B, WNT3, WNT5A, WNT7A, WRN, XPNPEP3, XRCC4, XYLT1, XYLT2, YY1, ZBTB16, ZEB2, ZIC1, ZIC3, ZMPSTE24, ZNF423, ZSWIM6

Column: alm-46-1-94-supple1.xlsx-Table_S1-Unnamed_18
Genes (266): ACD, ACTRT1, ADM, AIP, AKT1, AKT2, AKT3, ALK, ANKRD26, APC, AR, ATM, ATR, BAP1, BARD1, BLM, BMPR1A, BRAF, BRCA1, BRCA2, BRIP1, BUB1B, CASR, CBL, CCND2, CDC73, CDH1, CDK4, CDKN1B, CDKN1C, CDKN2A, CDKN2B, CEBPA, CHEK2, CIB1, CORO1A, CREBBP, CTC1, CTR9, CYLD, DDB2, DDX41, DGCR8, DICER1, DIRAS3, DIS3L2, DKC1, DOCK8, ELAC2, ELANE, ELP1, ENG, EPCAM, ERCC1, ERCC2, ERCC3, ERCC4, ERCC5, ESR1, ETV6, EXT1, EXT2, EZH2, FANCA, FANCB, FANCC, FANCD2, FANCE, FANCF, FANCG, FANCI, FANCL, FANCM, FAS, FGF23, FH, FLCN, FOXE1, FOXO1, FOXO3, GALNT3, GATA1, GATA2, GBA1, GDNF, GNAS, GPC3, GPR161, GREM1, HABP2, HAX1, HOXB13, HRAS, IGF2, IL7, ITK, KIF1B, KISS1R, KIT, KITLG, KL, KLLN, KRAS, LEMD3, LIG4, LZTR1, MAD2L2, MAP2K1, MAP2K2, MAX, MDH2, MEN1, MET, MINPP1, MITF, MLH1, MSH2, MSH3, MSH5, MSH6, MSR1, MST1, MTAP, MTOR, MUTYH, NAF1, NBN, NDUFA13, NF1, NF2, NFIX, NHP2, NKX2-1, NOP10, NOTCH3, NRAS, NSD1, NTHL1, NTRK1, PALB2, PARN, PAX3, PAX5, PAX6, PAX7, PDGFRA, PDGFRB, PHOX2B, PIK3CA, PIK3R2, PMS2, POLA1, POLD1, POLE, POLH, POT1, PPM1D, PPP1CB, PRF1, PRKAR1A, PRSS1, PTCH1, PTCH2, PTEN, PTPN11, PTPN12, RABL3, RAD51, RAD51C, RAD51D, RAD54L, RAF1, RASA1, RB1, RECQL4, REST, RET, RHOH, RIT1, RNASEL, RNF43, RPL11, RPL15, RPL23, RPL26, RPL27, RPL31, RPL35A, RPL36, RPL5, RPS10, RPS15, RPS17, RPS19, RPS24, RPS26, RPS27, RPS27A, RPS28, RPS29, RPS7, RRAS2, RTEL1, RUNX1, SAMD9, SAMD9L, SBDS, SDHA, SDHAF2, SDHB, SDHC, SDHD, SEC23B, SH2B3, SH2D1A, SHOC2, SLC26A3, SLC5A5, SLX4, SMAD4, SMAD9, SMARCA4, SMARCB1, SMARCE1, SOS1, SOS2, SPOP, SPRED1, SQSTM1, SRC, SRGAP1, SRRM2, STAT3, STK11, STN1, STX11, STXBP2, SUFU, SUZ12, TBC1D7, TBXT, TERF2IP, TERT, TG, TINF2, TMC6, TMC8, TMEM127, TNFRSF11A, TP53, TRIM28, TRIM37, TRIP13, TSC1, TSC2, TSR2, UBE2T, UNC13D, VHL, WAS, WRAP53, WRN, WT1, XPA, XPC, XRCC2

Column: alm-46-1-94-supple1.xlsx-Table_S4-Unnamed_1
Genes (45): ABCD1, ASXL3, BRCA2, CACNA1E, CACNA1G, CSNK2A1, DDX3X, DMD, DYNC1H1, ENG, FBN1, FLNC, FOXG1, GNAS, GNB1, HNRNPU, IRF2BPL, ITPR1, LMNA, MECP2, MFN2, MSH2, MYBPC3, MYH14, MYH7, MYH9, NEFH, NF1, NSD1, PRKG1, PTEN, RIT1, RNF213, RP1, RP1L1, RYR1, SETD1A, SLC12A3, SMAD4, SPAST, TGFBI, TP53, TRIO, TTN, USH1C

Column: alm-46-1-94-supple1.xlsx-Table_S6-Unnamed_6
Genes (51): ABCD1, ADAR, ALDH7A1, ASXL2, ATP7B, BICD2, BMPR2, BTK, CLCN1, COL1A1, COL3A1, CYBB, DDX3X, DMD, DSP, FBN1, FKTN, FLNC, FLT4, GABRB2, GALC, GRIN2A, KCNN3, KIF1A, LAMP2, LRBA, MPZ, MSH2, MT-ATP6, MT-ND3, MYH9, NF1, NF2, OPA1, PABPN1, PKD1, PMP2, PMP22, PURA, RECQL4, SACS, SCN2A, SH2D1A, SON, SORD, SPAST, STK11, TCOF1, TNNT2, TTN, USH1C
